Paper: PMC4715336
Gene lists read by software from the paper's tables and supplementary files (Rummagene). Names were converted to human gene symbols, whatever the organism studied; row order is not kept.

Column: 12989_2016_Article_115.nxml--Gene_symbol
Caption: exposure, HBE cell mRNA profiling was evaluated by RNA microarray. As shown in Fig. **1**  Modulated genes involved in mitochondrial functionsNDUFA4NDUFA2NDUFS4UQCR11COX7BNDUFC2NDUFA1ATP5HTXNDC17ATP5SATP6V0BCSDLSTJUNNDUFB11SOD2TP73ATPIF1COX17MRPL11PMPCBCYP11A1MRPL52HAAOTOMM20MRPL39HSPE1
Genes (27): ATP5IF1 ATP5PD ATP6V0B COX17 COX7B COXFA4 CS CYP11A1 DLST DMAC2L HAAO HSPE1 JUN MRPL11 MRPL39 MRPL52 NDUFA1 NDUFA2 NDUFB11 NDUFC2 NDUFS4 PMPCB SOD2 TOMM20 TP73 TXNDC17 UQCR11
